Gene lists read by software from the paper's tables and supplementary files (Rummagene). Names were converted to human gene symbols, whatever the organism studied; row order is not kept.

Genes (5): GDF15 GNAI3 GNAQ HGF PRDX5
Column: atm-10-13-736.nxml--Protein_name
Caption: ****  AUC, sensitivity, specificity, accuracy, and MCC of biomarkers for GDM and spontaneous abortion diagnosisNOVHGFPRDX5combineGDF15GNAQGBB1GNAI3

Paper: PMC9358500
